Source: Rummagene, which extracts columns of genes from supplementary tables. Genes are given as human symbols even where the study used another organism, and not in the table's order.

Genes (9): MET, DYRK1A, PINK1, LRRK2, TAOK2, ULK4, FYN, CDKL5, AKT1
Column: fncel-15-624648.nxml--Kinase
Caption: mechanisms through which mutations in these kinase pathways contribute to disease are outlined below (**Table 1**)  Kinase signaling pathways implicated in neurological diseases and their role in dendrite developmentERK1/2GSK3bFYNDYRK1ACaMKIIaCaMKIIbPI3KAKTmTORPAK1/2METTAOK2CDKL5LRRK2PINK1ULK4

Paper: PMC7902504
